Paper: PMC3170992
Source: Rummagene, which extracts columns of genes from supplementary tables. Genes are given as human symbols even where the study used another organism, and not in the table's order.

Column: v1.xml-Table_1-Gene
Genes (34): AXIN1 BCL9 BGLAP CBY1 CCN4 CCN6 CTBP1 CTNNB1 DKK1 EFNB2 ENPP2 FZD10 FZD3 GJA1 GSK3B IGF1 MMP3 MMP7 MYC NEUROG1 NLK NODAL PPARD PTTG1 RHOU SMAD4 TCF4 VEGFA WNT10B WNT2B WNT3A WNT7A WNT8A WNT9A
